Paper: PMC10077433
Gene lists read by software from the paper's tables and supplementary files (Rummagene). Names were converted to human gene symbols, whatever the organism studied; row order is not kept.

Column: ao3c00724.nxml--Transporter
Caption: then washed with cold assay buffer and read for fluorescence (fluorescent substrates noted in **Table 1**)  Transporter Inhibition Assay DetailsP-gpBCRPMRP1MRP2MRP3OATP1B1OATP1B3OAT1OAT3OCT1OCT2MATE1MATE2K
Genes (7): ABCC3 ABCG2 SLC22A8 SLC47A1 SLC47A2 SLCO1B1 SLCO1B3
